Source: Rummagene, which extracts columns of genes from supplementary tables. Genes are given as human symbols even where the study used another organism, and not in the table's order.

Genes (10): B3GALT5, DOP1B, DPP10, EYA3, GJB5, LDLRAP1, NCKAP5, RIPK4, RPS3A, SCN1A
Column: ab-260280-Supplementary-5.pdf-2-TMEM108

Genes (11): ANTXR2, CC2D2A, EP300, FBLN1, LCORL, MEI1, NDST4, NR2F1, RAB28, TNRC6B, ZFYVE28
Column: ab-260280-Supplementary-5.pdf-6-CECR2

Genes (7): ADAMTS2, FEM1A, INSR, PRR16, RAB3A, UQCR11, ZNF354C
Column: ab-260280-Supplementary-5.pdf-7--

Genes (10): ASTN2, DOCK8, GPR63, LPL, MEI4, MMS22L, SH3GL2, SYNE1, TAAR8, TIAM2
Column: ab-260280-Supplementary-5.pdf-8-NUGGC_ELP3

Genes (7): CAMSAP1, KCTD12, LMO7, SLAIN1, SLITRK1, SLITRK5, SLITRK6
Column: ab-260280-Supplementary-5.pdf-11--

Genes (8): ADGRB3, ARMC1, COLEC10, FBXO3, PKHD1L1, PLEKHA7, SLA, SMAP1
Column: ab-260280-Supplementary-5.pdf-13-PLEKHF2_CFAP418

Genes (9): CACNA1E, CASZ1, CR2, HHAT, LAMC2, NCF2, NPHP4, PCDH18, SEC16B
Column: ab-260280-Supplementary-5.pdf-14--

Genes (8): CDH8, CES5A, CPE, IQCM, IRX3, NOG, SALL1, ZFHX3
Column: ab-260280-Supplementary-5.pdf-15-EDNRA

Genes (6): ANKRD33B, CDH12, DAP, GABRG3, TENT4A, TRIO
Column: ab-260280-Supplementary-5.pdf-17--

Genes (7): AKAP6, ARID3B, CNTN4, CYP1A1, FOXP1, SEC23A, UNC79
Column: ab-260280-Supplementary-5.pdf-18-AGBL1

Genes (8): CDKAL1, CLEC16A, DLGAP1, DOK6, DSEL, EEF1E1, HAPSTR1, MC4R
Column: ab-260280-Supplementary-5.pdf-19-RREB1

Genes (8): BRINP3, DOK5, GPC5, HHAT, PDGFD, POU2AF2, SOX13, TMEM100
Column: ab-260280-Supplementary-13.pdf-3--

Paper: PMC13740650
